Source: Rummagene, which extracts columns of genes from supplementary tables. Genes are given as human symbols even where the study used another organism, and not in the table's order.

Genes (116): ADO, AMER1, ARGLU1, ARRDC3, ATXN1L, BDNF, BLOC1S4, BORCS6, BTG2, C1orf74, C2orf69, C2orf72, CCDC71L, CCNL1, CCNO, CEBPA, CEBPD, CLDN23, CLDN4, CYB561D1, DDX28, EXOC8, FOS, FOXC1, FOXD1, FRAT2, FUT1, FUT4, FZD7, HILPDA, HOXA11, HOXA13, HPS6, HRH1, HSF4, IBA57, ID1, IER5, IER5L, INKA2, IRF2BP2, IRGQ, KCTD11, KIFC2, KLHL21, KLHL25, LSM11, MARS2, MBLAC2, MED9, MIEF2, MOAP1, MOB3C, MOCS3, NANP, NRARP, OTUD1, P2RY1, PDCD7, PEX12, PHLDA1, PKDCC, PLD6, PNRC2, PPP1R3B, PPP1R3D, PRELID3A, PYGO2, RAB33B, RASSF10, RHOB, RNF19A, RNF227, RSRP1, RTL10, RTL6, S1PR2, SDHAF1, SGK1, SIAH1, SLC26A1, SLC2A1, SLC30A1, SOWAHC, SPATA2L, TBCC, TOB1, TOB2, TRIM32, USP27X, WDCP, ZBTB26, ZBTB3, ZBTB5, ZCCHC3, ZFP14, ZFP62, ZFTA, ZKSCAN8, ZNF112, ZNF12, ZNF181, ZNF189, ZNF234, ZNF281, ZNF48, ZNF551, ZNF552, ZNF579, ZNF587B, ZNF589, ZNF696, ZNF749, ZNF784, ZSCAN22, ZXDB
Column: 41467_2020_18266_MOESM6_ESM.xlsx-Supplementary_Fig_7c-Unnamed_12
Caption: the nuclear pore and thereby to help to control gene expression during development and differentiation**3**  Supplementary Data 3

Genes (178): ACACB, ACVR2B, ADORA2B, AIRIM, AKIRIN1, ALKBH4, ANKRD36, ARHGEF17, ARHGEF19, ARID5A, ARMCX6, BAK1, BCL11A, BTN2A1, BTN2A2, C1orf159, C21orf91, C9orf72, CBX4, CCDC117, CCDC137, CCNL2, CDCA5, CDKN2D, CISH, CNEP1R1, CSRNP2, CYB561, CYREN, CYTH1, CYTH3, DDI2, DDX31, DDX39A, DIPK1B, DNAJB9, DOLPP1, E2F2, E2F7, EFNA3, EFNA4, EIF1B, ETAA1, FAM193A, FAM217B, FAM241B, FBXO38, FBXW10B, FERMT3, GAB1, GABARAPL1, GADD45B, GINS3, GMEB2, GON4L, GRHL3, GRPEL2, HHEX, HIC2, ID1, IL22RA1, INTS6L, IRX5, ISL2, ITPKC, ITPR1, KCTD5, KIF18B, KLF11, KLHL28, LDAF1, LIME1, LIN52, LPIN1, LRRC20, LYG1, MCTP2, MED10, MRPL49, MYH3, NABP1, NCR3LG1, NDEL1, NDUFAF5, NIPAL1, NRF1, NXT1, ORC6, ORMDL3, OSR2, PDSS1, PGBD2, PIP4P1, POLG2, PPCDC, PXDC1, R3HCC1L, RAI1, RBM43, RHEBL1, RHOV, RNF122, RNF146, RTTN, SASS6, SEC31A, SIRAL2, SLC19A2, SLC25A37, SMG5, SNAI1, SNX11, SP5, SPRTN, SUSD6, TAF1C, TBCCD1, TENT5A, TFAP2C, TMEM101, TMEM170A, TMEM185A, TMEM41A, TNFRSF12A, TNFSF9, TOMM40L, TRIM13, TRIM65, TRPV3, TSC22D3, TSTD2, TYW1B, UBN1, UBOX5, UBTD2, UPF3B, VPS11, VPS8, WDR53, WIPF2, ZDHHC8, ZFP69, ZKSCAN2, ZNF10, ZNF107, ZNF136, ZNF160, ZNF212, ZNF215, ZNF227, ZNF235, ZNF239, ZNF280C, ZNF283, ZNF329, ZNF343, ZNF354A, ZNF367, ZNF420, ZNF445, ZNF485, ZNF518A, ZNF555, ZNF561, ZNF619, ZNF620, ZNF670, ZNF697, ZNF710, ZNF740, ZNF765, ZNF766, ZNF800, ZNF84, ZNF875, ZSCAN21, ZSCAN26, ZSWIM3
Column: 41467_2020_18266_MOESM6_ESM.xlsx-Supplementary_Fig_7c-Unnamed_20
Caption: the nuclear pore and thereby to help to control gene expression during development and differentiation**3**  Supplementary Data 3

Genes (95): ADGRF1, AHRR, AJUBA, ALDH1A3, ANKRD1, ANKRD11, ANKRD13C, BRD4, CABLES1, CDK6, CDKN1B, CDX2, CLK3, CREBBP, CSK, CYP1A1, CYP1B1, DENND3, EDC3, EGFR, ELF3, EP300, FAT1, FOSL2, FRMD6, FZD7, GAN, GNAI1, GPRC5A, HCFC1, HIVEP1, HIVEP2, HS3ST3B1, ITPR1, KLHL9, LHX4, LIF, MAFG, MAP1S, MB21D2, MED13L, MEGF6, MIDN, MMP24, MTCL1, MYADM, NANOS1, NBPF1, NEDD9, NFE2L2, NHS, OAS2, PARD6B, PIM1, PLAGL2, PLEC, PLPP6, PPFIBP2, PPP1R15A, PRMT2IP, PROSER2, PTGER4, PTPN23, RARG, RARRES2, RASSF1, RBMS2, RIPK1, RUNX1, SERTAD2, SIM2, SKI, SLC2A1, SLC30A1, SLC6A6, SLC7A5, SMAD7, SORL1, SPEN, SPIN4, STMND1, TERT, TIPARP, TMEM131L, TNS3, TPPP, TPRA1, TYW2, VIPR1, YOD1, ZBTB26, ZIC2, ZNF367, ZNF503, ZNF703
Column: 41467_2020_18266_MOESM5_ESM.xlsx-NUP50_3_to_NUP50_0_Sig30-id
Caption: individual nucleoporin and found surprisingly distinct transcriptomic signatures for each constituent of BSK-NUPs (Fig. **2**)  Supplementary Data 2

Genes (96): ADGRF1, AHRR, AJUBA, ALDH1A3, ANKRD1, ANKRD11, ANKRD13C, BRD4, CABLES1, CDK6, CDKN1B, CDX2, CLK3, CREBBP, CSK, CYP1A1, CYP1B1, DENND3, EDC3, EGFR, ELF3, EP300, FAT1, FOSL2, FRMD6, FZD7, GAN, GNAI1, GPRC5A, HCFC1, HIVEP1, HIVEP2, HS3ST3B1, ITPR1, KLHL9, LHX4, LIF, MAFG, MAP1S, MB21D2, MED13L, MEGF6, MIDN, MMP24, MTCL1, MYADM, NANOS1, NBPF1, NEDD9, NFE2L2, NHS, OAS2, PARD6B, PIM1, PLAGL2, PLEC, PLPP6, PPFIBP2, PPP1R15A, PRMT2IP, PROSER2, PTGER4, PTPN23, RARG, RARRES2, RASSF1, RBMS2, RIPK1, RUNX1, SERTAD2, SHF, SIM2, SKI, SLC2A1, SLC30A1, SLC6A6, SLC7A5, SMAD7, SORL1, SPEN, SPIN4, STMND1, TERT, TIPARP, TMEM131L, TNS3, TPPP, TPRA1, TYW2, VIPR1, YOD1, ZBTB26, ZIC2, ZNF367, ZNF503, ZNF703
Column: 41467_2020_18266_MOESM5_ESM.xlsx-NUP50_3_to_NUP50_0_Sig30-name
Caption: individual nucleoporin and found surprisingly distinct transcriptomic signatures for each constituent of BSK-NUPs (Fig. **2**)  Supplementary Data 2

Genes (47): ADGRF1, AHRR, ANKRD13C, ARHGEF3, ARL4C, BCL6, BDNF, BMF, C15orf62, CDKN1B, CDX2, CLK3, CYP1A1, CYP1B1, EDC3, EFNA1, EGR1, EREG, FAM43A, FOSL2, HEXIM1, HS3ST3B1, ID1, IL1RN, INKA2, KLF9, MB21D2, NANOS1, NEDD9, NFE2L2, PARD6B, PDP1, PIM1, PPFIBP2, PPP1R15A, PRDM1, PROSER2, PROX1, PTGER4, RARRES2, RPS16, SMCR8, STMND1, TIPARP, ZBTB26, ZIC2, ZSWIM1
Column: 41467_2020_18266_MOESM5_ESM.xlsx-NUP153_2_to_NUP153_0_Sig30-id; 41467_2020_18266_MOESM5_ESM.xlsx-NUP153_2_to_NUP153_0_Sig30-name
Caption: individual nucleoporin and found surprisingly distinct transcriptomic signatures for each constituent of BSK-NUPs (Fig. **2**)  Supplementary Data 2

Genes (171): ADO, ALDH1A3, AMER1, AP5B1, ARGLU1, ARRDC3, ATXN1L, BCL6, BDNF, BLOC1S4, BMP4, BORCS6, BTG2, C1orf74, C2orf69, C2orf72, CCDC71L, CCNL1, CCNO, CEBPA, CEBPB, CEBPD, CLDN23, CLDN4, CLK3, CYB561D1, CYP1A1, CYP1B1, DDX28, DUSP7, EDC3, EXOC8, FBXL14, FEM1A, FJX1, FOS, FOXC1, FOXD1, FRAT1, FRAT2, FUT1, FUT2, FUT4, FZD7, GEM, GNAI1, HASPIN, HBEGF, HILPDA, HOXA11, HOXA13, HPS6, HRH1, HSF4, IBA57, IER5, IER5L, INKA2, IRF2BP1, IRF2BP2, IRGQ, JRK, KBTBD6, KCNJ11, KCTD11, KIFC2, KLF16, KLF4, KLF6, KLHL21, KLHL25, LCMT2, LENG8, LRFN4, LSM11, MARS2, MBLAC2, MED9, MEGF6, MIEF2, MOAP1, MOB3C, MOCS3, MOSMO, MYLIP, NANP, NCBP2AS2, NRARP, OTUD1, P2RY1, PDCD7, PELI1, PEX12, PHLDA1, PIM1, PKDCC, PLD6, PLPP6, PNRC2, PPP1R15A, PPP1R3B, PPP1R3D, PRDM1, PRELID3A, PYGO2, RAB33B, RASSF10, RHOB, RND3, RNF113A, RNF19A, RNF227, RSRP1, RTL10, RTL6, S1PR2, SAMD10, SCIN, SDHAF1, SEC31B, SGK1, SIAH1, SLC26A1, SLC2A1, SLC30A1, SOWAHC, SPATA2L, ST3GAL4, STMND1, TBCC, TIGD2, TIPARP, TLNRD1, TOB1, TOB2, TPRA1, TRIM32, TRIM56, TSPYL4, TYW2, USP27X, WDCP, ZBTB26, ZBTB3, ZBTB5, ZCCHC3, ZFP14, ZFP36L2, ZFP62, ZFTA, ZKSCAN8, ZNF112, ZNF12, ZNF181, ZNF189, ZNF234, ZNF281, ZNF48, ZNF551, ZNF552, ZNF579, ZNF587B, ZNF589, ZNF696, ZNF749, ZNF784, ZNF785, ZNHIT2, ZSCAN22, ZSWIM1, ZXDB
Column: 41467_2020_18266_MOESM5_ESM.xlsx-Tpr_2h_aux_to_Tpr_unt_Sig30-id
Caption: individual nucleoporin and found surprisingly distinct transcriptomic signatures for each constituent of BSK-NUPs (Fig. **2**)  Supplementary Data 2

Genes (170): ADO, ALDH1A3, AMER1, AP5B1, ARGLU1, ARRDC3, ATXN1L, BCL6, BDNF, BLOC1S4, BMP4, BORCS6, BTG2, C1orf74, C2orf69, C2orf72, CCDC71L, CCNL1, CCNO, CEBPA, CEBPB, CEBPD, CLDN23, CLDN4, CLK3, CYB561D1, CYP1A1, CYP1B1, DDX28, DUSP7, EDC3, EXOC8, FBXL14, FEM1A, FJX1, FOS, FOXC1, FOXD1, FRAT1, FRAT2, FUT1, FUT2, FUT4, FZD7, GEM, GNAI1, HASPIN, HBEGF, HILPDA, HOXA11, HOXA13, HPS6, HRH1, HSF4, IBA57, IER5, IER5L, INKA2, IRF2BP1, IRF2BP2, IRGQ, JRK, KBTBD6, KCNJ11, KCTD11, KIFC2, KLF16, KLF4, KLF6, KLHL21, KLHL25, LCMT2, LENG8, LRFN4, LSM11, MARS2, MBLAC2, MED9, MEGF6, MIEF2, MOAP1, MOB3C, MOCS3, MOSMO, MYLIP, NANP, NCBP2AS2, NRARP, OTUD1, P2RY1, PDCD7, PELI1, PEX12, PHLDA1, PIM1, PKDCC, PLD6, PLPP6, PNRC2, PPP1R15A, PPP1R3B, PPP1R3D, PRDM1, PRELID3A, PYGO2, RAB33B, RASSF10, RHOB, RND3, RNF113A, RNF19A, RSRP1, RTL10, RTL6, S1PR2, SAMD10, SCIN, SDHAF1, SEC31B, SGK1, SIAH1, SLC26A1, SLC2A1, SLC30A1, SOWAHC, SPATA2L, ST3GAL4, STMND1, TBCC, TIGD2, TIPARP, TLNRD1, TOB1, TOB2, TPRA1, TRIM32, TRIM56, TSPYL4, TYW2, USP27X, WDCP, ZBTB26, ZBTB3, ZBTB5, ZCCHC3, ZFP14, ZFP36L2, ZFP62, ZFTA, ZKSCAN8, ZNF112, ZNF12, ZNF181, ZNF189, ZNF234, ZNF281, ZNF48, ZNF551, ZNF552, ZNF579, ZNF587B, ZNF589, ZNF696, ZNF749, ZNF784, ZNF785, ZNHIT2, ZSCAN22, ZSWIM1, ZXDB
Column: 41467_2020_18266_MOESM5_ESM.xlsx-Tpr_2h_aux_to_Tpr_unt_Sig30-name
Caption: individual nucleoporin and found surprisingly distinct transcriptomic signatures for each constituent of BSK-NUPs (Fig. **2**)  Supplementary Data 2

Genes (151): ABCG2, ADGRF1, AHRR, AJUBA, ALDH1A3, ALDH3A1, AMOTL2, ANKRD1, AREG, ARL4C, ATF3, BCL2L2, BCL6, BMF, C1orf116, C3orf52, CCN1, CDKN1B, CDX2, CEMIP, CLK3, COL16A1, COL4A2, COMMD3, CSK, CSKMT, CYP1A1, CYP1B1, CYSRT1, DDIT3, DDIT4, DENND3, DLC1, DMRT2, DUSP6, EDC3, EGLN2, EIF4A1, EME2, EREG, ERRFI1, F3, FGD2, FLRT3, FOS, FOSL2, FRS2, GADD45A, GAN, GNAI1, GPATCH11, GPCPD1, GRIN2B, HERPUD1, HES1, HOXB5, HS3ST3B1, ID2, IER3, IER5, IER5L, IFRD1, IL24, IL33, IRAK2, IRX5, JRK, JUN, KCNK5, KLF10, KLF4, KLF6, KLF9, KLHL28, LHX4, LIF, LTO1, MAFF, MAFG, MB21D2, MEGF6, MMP24, MPZL3, MRNIP, MYLIP, NANOS1, NBPF1, NFE2L2, OAS2, OSBPL7, OVOL1, PARD6B, PDGFB, PDP1, PDRG1, PDX1, PILRB, PIM1, PLAUR, PLD6, PMAIP1, PPFIBP2, PPP1R15A, PRAG1, PRDM1, PROSER2, PRR15, PRSS12, PTGER4, R3HCC1L, RAB26, RARRES2, RASSF1, RBMS2, RIPK4, RND3, RNF168, RORA, RPL36A, RSRP1, RTP3, SERHL2, SERTAD3, SH3BP4, SLC2A1, SLC7A11, SMAD7, SMG9, SMIM3, SNX32, SOX13, SPRY1, ST3GAL1, ST3GAL4, STMND1, TFAP2A, TIPARP, TLE4, TNFRSF10D, TPRA1, TSC22D1, TUFT1, VIPR1, YOD1, YRDC, ZBTB21, ZBTB34, ZC3H12C, ZNF367, ZNF805, ZNF830
Column: 41467_2020_18266_MOESM5_ESM.xlsx-GAP1_2_to_GAP1_0_Sig30-id; 41467_2020_18266_MOESM5_ESM.xlsx-GAP1_2_to_GAP1_0_Sig30-name
Caption: individual nucleoporin and found surprisingly distinct transcriptomic signatures for each constituent of BSK-NUPs (Fig. **2**)  Supplementary Data 2

Genes (34): ADGRF1, ALDH1A3, ARL4C, BIRC3, BMF, C15orf62, C1orf116, CDKN1B, CDX2, CLK3, CYP1A1, CYP1B1, DENND3, EDC3, FAM43A, FOSL2, KLF4, MB21D2, MEGF6, NEDD9, OAS2, PARD6B, PDGFB, PPP1R15A, PRDM1, PROX1, PTGER4, SMIM3, STMND1, TERT, TIPARP, TPRA1, TSC22D1, ZIC2
Column: 41467_2020_18266_MOESM5_ESM.xlsx-DLD1_2h_aux_to_DLD1_unt_Sig30-id; 41467_2020_18266_MOESM5_ESM.xlsx-DLD1_2h_aux_to_DLD1_unt_Sig30-name
Caption: individual nucleoporin and found surprisingly distinct transcriptomic signatures for each constituent of BSK-NUPs (Fig. **2**)  Supplementary Data 2

Genes (808): ABHD17B, ABL2, ACACB, ACP4, ACP7, ACTA1, ACVR2B, ADAMTS15, ADAMTS16, ADAT2, ADGRF1, ADM, ADNP2, ADO, ADORA2B, ADPRM, ADRB1, AEN, AIRIM, AKIRIN1, ALDOC, ALKBH4, ALKBH7, AMER1, AMIGO1, ANKRD36, ANKRD50, ANO9, APOL2, AREG, ARFRP1, ARGLU1, ARHGEF10L, ARHGEF17, ARHGEF19, ARID5A, ARL4A, ARMCX6, ARRDC3, ARRDC4, ASPNAT, ATF4, ATXN1L, ATXN7, AUNIP, AVPI1, B3GALT5, B3GNT2, BACH1, BAHD1, BAK1, BAMBI, BBC3, BCDIN3D, BCL11A, BCL2L11, BDNF, BET1L, BLOC1S3, BLOC1S4, BMF, BORCS6, BRPF1, BTG1, BTG2, BTN2A1, BTN2A2, C10orf88, C15orf62, C1orf159, C1orf52, C1orf74, C21orf91, C2orf69, C2orf72, C3orf18, C3orf52, C6orf132, C6orf141, C8orf58, C9orf72, CACNB2, CBX2, CBX4, CBX8, CCDC117, CCDC137, CCDC71, CCDC71L, CCN1, CCNJ, CCNL1, CCNL2, CCNO, CDC37L1, CDC42EP2, CDCA4, CDCA5, CDK5R1, CDKN1A, CDKN2D, CDR2, CEBPA, CEBPD, CENPC, CEP162, CEP85L, CHAC1, CHAMP1, CHCHD6, CHST3, CISH, CITED2, CLASRP, CLBA1, CLCF1, CLDN23, CLDN4, CLK2, CLK3, CNEP1R1, CNPPD1, CNTF, COA7, COIL, COL16A1, COQ10B, CPEB2, CPNE7, CSRNP2, CX3CL1, CYB561, CYB561D1, CYP1A1, CYREN, CYTH1, CYTH3, DCLRE1B, DCUN1D2, DCUN1D3, DDI2, DDX28, DDX31, DDX39A, DENND2B, DIPK1B, DIPK2A, DIRAS2, DMRTA2, DNAJB2, DNAJB9, DNMBP, DOK1, DOK7, DOLPP1, DTX4, DUS3L, DUSP1, DUSP2, E2F2, E2F3, E2F6, E2F7, EFNA1, EFNA3, EFNA4, EFNB2, EGR1, EIF1AD, EIF1B, EIF4A2, ELF2, EME2, EMILIN1, ENC1, ENGASE, ENPP5, EPC1, EPHB3, EREG, ERF, ERRFI1, ETAA1, ETV3, EXOC8, F2RL1, FADD, FAM110A, FAM110C, FAM193A, FAM217B, FAM219A, FAM219B, FAM241B, FAM43A, FAM53C, FBXL12, FBXL18, FBXL8, FBXO30, FBXO34, FBXO38, FBXO41, FBXO46, FBXW10B, FBXW8, FCMR, FEM1B, FEM1C, FERMT3, FGD1, FKBPL, FNIP1, FOS, FOXA1, FOXA3, FOXC1, FOXD1, FOXJ2, FOXQ1, FRAT2, FUT1, FUT4, FZD5, FZD7, FZD8, GAB1, GABARAPL1, GAD1, GADD45B, GARRE1, GATD1, GFER, GFOD1, GFOD2, GGNBP2, GIGYF1, GINS3, GJB3, GMEB2, GON4L, GORAB, GOSR2, GPATCH1, GPR157, GPR37, GRHL3, GRPEL2, GTF3C4, GTPBP2, H4C9, HAUS3, HDHD3, HDIP1, HES1, HES6, HHEX, HIC2, HILPDA, HOXA1, HOXA11, HOXA13, HOXA6, HPS6, HRH1, HS3ST3B1, HSF2, HSF4, HYLS1, IBA57, ID1, IDUA, IER5, IER5L, IFFO2, IGSF9, IKZF2, IL22RA1, IL24, ING1, ING2, INKA2, INTS6L, IQCC, IRF2BP2, IRGQ, IRX3, IRX5, ISL2, ITGA9, ITPKC, ITPR1, JAM3, JMY, KBTBD2, KBTBD8, KCNE3, KCNK5, KCTD11, KCTD13, KCTD5, KIAA0040, KIAA0232, KIF18B, KIFC2, KLF11, KLF15, KLF3, KLF5, KLF9, KLHDC7A, KLHL17, KLHL21, KLHL25, KLHL28, KLHL42, KTI12, LDAF1, LFNG, LGALSL, LHX6, LIME1, LIN52, LOC102723996, LOC102724428, LPIN1, LPIN3, LPXN, LRATD2, LRRC14, LRRC20, LRRC8B, LSM11, LTB4R, LYG1, LYSMD1, LYSMD3, LYSMD4, MACIR, MAD2L1BP, MAFF, MAFG, MAFK, MAML1, MAP3K10, MARS2, MATCAP1, MBLAC2, MCL1, MCTP2, MED10, MED22, MED9, MEGF6, MEPCE, MID1IP1, MIDN, MIEF2, MIS12, MNT, MOAP1, MOB3C, MOCS3, MPP3, MRM1, MRPL49, MSL2, MSX2, MYADM, MYH3, NAA40, NAA80, NAB2, NABP1, NANP, NAT9, NCR3LG1, NDEL1, NDUFAF5, NEK11, NEU3, NFKBIZ, NFYA, NHLRC3, NICOL1, NIPAL1, NKRF, NKX3-1, NPDC1, NRARP, NRBF2, NRF1, NUDT14, NXT1, OBI1, ORC6, ORMDL3, OSGIN1, OSR2, OTUD1, OTUD7B, OTX1, P2RY1, PALB2, PAQR6, PAQR7, PARD6B, PARP16, PARS2, PAX9, PCED1A, PCSK9, PDCD7, PDE9A, PDGFA, PDIK1L, PDRG1, PDSS1, PEA15, PEX12, PGBD2, PGGHG, PHF13, PHF23, PHLDA1, PIGBOS1, PIM2, PIP4P1, PITX2, PKD1, PKDCC, PLAGL2, PLD6, PLEKHF1, PLEKHJ1, PLEKHO2, PLXNA3, PMAIP1, PNRC2, POLG2, PPCDC, PPP1R15A, PPP1R15B, PPP1R3B, PPP1R3D, PPRC1, PPTC7, PRDM1, PRELID3A, PRKAB2, PRKCE, PRKCQ, PRMT2IP, PRR15, PRX, PTBP2, PWWP2A, PWWP2B, PXDC1, PYGO2, R3HCC1L, RAB33B, RAD52, RAET1L, RAI1, RAPGEFL1, RASSF1, RASSF10, RASSF7, RBM43, RBM7, RDH14, REL, RELT, RESF1, RFXAP, RGMB, RHEBL1, RHOB, RHOV, RHPN1, RIPK4, RNF122, RNF139, RNF146, RNF168, RNF19A, RNF223, RNF227, RNF4, RNF43, RPP14, RPP38, RPUSD2, RSRP1, RTL10, RTL6, RTTN, RUNDC1, RUNX2, RYBP, S1PR2, SASS6, SDHAF1, SEC31A, SENP7, SEPTIN1, SERTAD1, SERTAD2, SERTAD3, SESN1, SGK1, SH3BP2, SHLD3, SHROOM1, SIAH1, SIAH2, SIRAL2, SLC19A2, SLC25A27, SLC25A28, SLC25A29, SLC25A37, SLC25A44, SLC26A1, SLC29A2, SLC2A1, SLC30A1, SLC52A3, SLC66A1, SLC9A3, SMCR8, SMG5, SMG9, SMIM13, SMIM47, SNAI1, SNRK, SNX11, SNX33, SOCS5, SOCS6, SOCS7, SOWAHC, SP5, SPATA2, SPATA2L, SPPL2B, SPRTN, SPRY2, SPSB1, SRPK3, SS18L1, STK35, STMND1, STOML1, SUSD6, SYDE2, SYT12, SYT8, TAF1C, TAF5L, TBC1D2B, TBCC, TBCCD1, TCF25, TEF, TENT4A, TENT5A, TERT, TET3, TFAP2C, TGIF2, TICAM1, TIFA, TIGD1, TIGD3, TIMM10B, TIPARP, TLCD5, TM2D3, TMED6, TMEM101, TMEM107, TMEM160, TMEM167B, TMEM170A, TMEM177, TMEM184A, TMEM185A, TMEM186, TMEM41A, TMEM51, TMEM86A, TNFRSF12A, TNFSF15, TNFSF9, TOB1, TOB2, TOMM40L, TOPORS, TP53RK, TPRA1, TRIM13, TRIM27, TRIM32, TRIM35, TRIM65, TRIM68, TRMT44, TRMT61A, TRPV3, TSC22D2, TSC22D3, TSLIG2, TSTD2, TUBD1, TWNK, TXNL4B, TYW1B, UBALD1, UBN1, UBOX5, UBTD2, ULBP1, UNC119B, UPF2, UPF3B, UQCC4, URGCP, USP27X, VANGL2, VHL, VPS11, VPS37C, VPS8, WDCP, WDR20, WDR53, WDR5B, WDR89, WIPF2, WSB1, XKR8, XKRX, YJU2B, YOD1, YPEL2, YTHDF1, ZBED4, ZBED5, ZBED8L, ZBTB10, ZBTB24, ZBTB26, ZBTB3, ZBTB32, ZBTB34, ZBTB39, ZBTB43, ZBTB47, ZBTB5, ZBTB6, ZBTB7B, ZBTB8A, ZC3H12C, ZCCHC3, ZDHHC8, ZFP14, ZFP30, ZFP36L1, ZFP36L2, ZFP62, ZFP69, ZFTA, ZFYVE27, ZIC2, ZIC5, ZKSCAN2, ZKSCAN4, ZKSCAN8, ZMYM5, ZNF10, ZNF107, ZNF112, ZNF12, ZNF121, ZNF136, ZNF140, ZNF160, ZNF165, ZNF17, ZNF174, ZNF181, ZNF189, ZNF197, ZNF212, ZNF215, ZNF227, ZNF230, ZNF232, ZNF234, ZNF235, ZNF239, ZNF248, ZNF260, ZNF263, ZNF268, ZNF273, ZNF275, ZNF28, ZNF280C, ZNF281, ZNF283, ZNF316, ZNF319, ZNF320, ZNF322, ZNF324B, ZNF329, ZNF343, ZNF346, ZNF354A, ZNF367, ZNF397, ZNF398, ZNF416, ZNF417, ZNF420, ZNF44, ZNF440, ZNF443, ZNF445, ZNF468, ZNF48, ZNF485, ZNF500, ZNF503, ZNF507, ZNF517, ZNF518A, ZNF526, ZNF543, ZNF551, ZNF552, ZNF555, ZNF561, ZNF562, ZNF566, ZNF567, ZNF574, ZNF579, ZNF581, ZNF584, ZNF587, ZNF587B, ZNF589, ZNF592, ZNF597, ZNF607, ZNF619, ZNF620, ZNF624, ZNF644, ZNF655, ZNF668, ZNF670, ZNF672, ZNF680, ZNF684, ZNF689, ZNF691, ZNF696, ZNF697, ZNF699, ZNF70, ZNF700, ZNF710, ZNF717, ZNF724, ZNF740, ZNF747, ZNF749, ZNF764, ZNF765, ZNF766, ZNF77, ZNF776, ZNF783, ZNF784, ZNF786, ZNF791, ZNF799, ZNF800, ZNF805, ZNF814, ZNF84, ZNF845, ZNF875, ZNF92, ZSCAN12, ZSCAN21, ZSCAN22, ZSCAN26, ZSCAN9, ZSWIM3, ZXDA, ZXDB
Column: 41467_2020_18266_MOESM5_ESM.xlsx-Nxf1_2h_aux_to_Nxf1_unt_Sig30-id
Caption: individual nucleoporin and found surprisingly distinct transcriptomic signatures for each constituent of BSK-NUPs (Fig. **2**)  Supplementary Data 2

Genes (807): ABHD17B, ABL2, ACACB, ACP4, ACP7, ACTA1, ACTL10, ACVR2B, ADAMTS15, ADAMTS16, ADAT2, ADGRF1, ADM, ADNP2, ADO, ADORA2B, ADPRM, ADRB1, AEN, AIRIM, AKIRIN1, ALDOC, ALKBH4, ALKBH7, AMER1, AMIGO1, ANKRD36, ANKRD50, ANO9, APOL2, AREG, ARFRP1, ARGLU1, ARHGEF10L, ARHGEF17, ARHGEF19, ARID5A, ARL4A, ARMCX6, ARRDC3, ARRDC4, ASPNAT, ATF4, ATXN1L, ATXN7, AUNIP, AVPI1, B3GALT5, B3GNT2, BACH1, BAHD1, BAK1, BAMBI, BBC3, BCDIN3D, BCL11A, BCL2L11, BDNF, BET1L, BLOC1S3, BLOC1S4, BMF, BORCS6, BRPF1, BTG1, BTG2, BTN2A1, BTN2A2, C10orf88, C15orf62, C1orf159, C1orf52, C1orf74, C21orf91, C2orf69, C2orf72, C3orf18, C3orf52, C6orf132, C6orf141, C8orf58, C9orf72, CACNB2, CBX2, CBX4, CBX8, CCDC117, CCDC137, CCDC71, CCDC71L, CCN1, CCNJ, CCNL1, CCNL2, CCNO, CDC37L1, CDC42EP2, CDCA4, CDCA5, CDK5R1, CDKN1A, CDKN2D, CDR2, CEBPA, CEBPD, CENPC, CEP162, CEP85L, CHAC1, CHAMP1, CHCHD6, CHST3, CISH, CITED2, CLASRP, CLBA1, CLCF1, CLDN23, CLDN4, CLK2, CLK3, CNEP1R1, CNPPD1, CNTF, COA7, COIL, COL16A1, COQ10B, CPEB2, CPNE7, CSRNP2, CX3CL1, CYB561, CYB561D1, CYP1A1, CYREN, CYTH1, CYTH3, DCLRE1B, DCUN1D2, DCUN1D3, DDI2, DDX28, DDX31, DDX39A, DENND2B, DIPK1B, DIPK2A, DIRAS2, DMRTA2, DNAJB2, DNAJB9, DNMBP, DOK1, DOK7, DOLPP1, DTX4, DUS3L, DUSP1, DUSP2, E2F2, E2F3, E2F6, E2F7, EFNA1, EFNA3, EFNA4, EFNB2, EGR1, EIF1AD, EIF1B, EIF4A2, ELF2, EME2, EMILIN1, ENC1, ENGASE, ENPP5, EPC1, EPHB3, EREG, ERF, ERRFI1, ETAA1, ETV3, EXOC8, F2RL1, FADD, FAM110A, FAM110C, FAM193A, FAM217B, FAM219A, FAM219B, FAM241B, FAM43A, FAM53C, FBXL12, FBXL18, FBXL8, FBXO30, FBXO34, FBXO38, FBXO41, FBXO46, FBXW10B, FBXW8, FCMR, FEM1B, FEM1C, FERMT3, FGD1, FKBPL, FNIP1, FOS, FOXA1, FOXA3, FOXC1, FOXD1, FOXJ2, FOXQ1, FRAT2, FUT1, FUT4, FZD5, FZD7, FZD8, GAB1, GABARAPL1, GAD1, GADD45B, GARRE1, GATD1, GFER, GFOD1, GFOD2, GGNBP2, GIGYF1, GINS3, GJB3, GMEB2, GON4L, GORAB, GOSR2, GPATCH1, GPR157, GPR37, GRHL3, GRPEL2, GTF3C4, GTPBP2, H4C9, HAUS3, HDHD3, HDIP1, HES1, HES6, HHEX, HIC2, HILPDA, HOXA1, HOXA11, HOXA13, HOXA6, HPS6, HRH1, HS3ST3B1, HSF2, HSF4, HYLS1, IBA57, ID1, IDUA, IER5, IER5L, IFFO2, IGSF9, IKZF2, IL22RA1, IL24, ING1, ING2, INKA2, INTS6L, IQCC, IRF2BP2, IRGQ, IRX3, IRX5, ISL2, ITGA9, ITPKC, ITPR1, JAM3, JMY, KBTBD2, KBTBD8, KCNE3, KCNK5, KCTD11, KCTD13, KCTD5, KIAA0040, KIAA0232, KIF18B, KIFC2, KLF11, KLF15, KLF3, KLF5, KLF9, KLHDC7A, KLHL17, KLHL21, KLHL25, KLHL28, KLHL42, KTI12, LDAF1, LFNG, LGALSL, LHX6, LIME1, LIN52, LPIN1, LPIN3, LPXN, LRATD2, LRRC14, LRRC20, LRRC8B, LSM11, LTB4R, LYG1, LYSMD1, LYSMD3, LYSMD4, MACIR, MAD2L1BP, MAFF, MAFG, MAFK, MAML1, MAP3K10, MARS2, MATCAP1, MBLAC2, MCL1, MCTP2, MED10, MED22, MED9, MEGF6, MEPCE, MID1IP1, MIDN, MIEF2, MIS12, MNT, MOAP1, MOB3C, MOCS3, MPP3, MRM1, MRPL49, MSL2, MSX2, MYADM, MYH3, NAA40, NAB2, NABP1, NANP, NAT9, NCR3LG1, NDEL1, NDUFAF5, NEK11, NEU3, NFKBIZ, NFYA, NHLRC3, NICOL1, NIPAL1, NKRF, NKX3-1, NPDC1, NRARP, NRBF2, NRF1, NUDT14, NXT1, OBI1, ORC6, ORMDL3, OSGIN1, OSR2, OTUD1, OTUD7B, OTX1, P2RY1, PALB2, PAQR6, PAQR7, PARD6B, PARP16, PARS2, PAX9, PCED1A, PCSK9, PDCD7, PDE9A, PDGFA, PDIK1L, PDRG1, PDSS1, PEA15, PEX12, PGBD2, PGGHG, PHF13, PHF23, PHLDA1, PIGBOS1, PIM2, PIP4P1, PITX2, PKD1, PKDCC, PLAGL2, PLD6, PLEKHF1, PLEKHJ1, PLEKHO2, PLXNA3, PMAIP1, PMS2, PNRC2, POLG2, PPCDC, PPP1R15A, PPP1R15B, PPP1R3B, PPP1R3D, PPRC1, PPTC7, PRDM1, PRELID3A, PRKAB2, PRKCE, PRKCQ, PRMT2IP, PRR15, PRX, PTBP2, PWWP2A, PWWP2B, PXDC1, PYGO2, R3HCC1L, RAB33B, RAD52, RAET1L, RAI1, RAPGEFL1, RASSF1, RASSF10, RASSF7, RBM43, RBM7, RDH14, REL, RELT, RESF1, RFXAP, RGMB, RHEBL1, RHOB, RHOV, RHPN1, RIPK4, RNF122, RNF139, RNF146, RNF168, RNF19A, RNF223, RNF4, RNF43, RPP14, RPP38, RPUSD2, RSRP1, RTL10, RTL6, RTTN, RUNDC1, RUNX2, RYBP, S1PR2, SASS6, SDHAF1, SEC31A, SENP7, SEPTIN1, SERTAD1, SERTAD2, SERTAD3, SESN1, SGK1, SH3BP2, SHLD3, SHROOM1, SIAH1, SIAH2, SIRAL2, SLC19A2, SLC25A27, SLC25A28, SLC25A29, SLC25A37, SLC25A44, SLC26A1, SLC29A2, SLC2A1, SLC30A1, SLC52A3, SLC66A1, SLC9A3, SMCR8, SMG5, SMG9, SMIM13, SMIM47, SNAI1, SNRK, SNX11, SNX33, SOCS5, SOCS6, SOCS7, SOWAHC, SP5, SPATA2, SPATA2L, SPPL2B, SPRTN, SPRY2, SPSB1, SRPK3, SS18L1, STK35, STMND1, STOML1, SUSD6, SYDE2, SYT12, SYT8, TAF1C, TAF5L, TBC1D2B, TBCC, TBCCD1, TCF25, TEF, TENT4A, TENT5A, TERT, TET3, TFAP2C, TGIF2, TICAM1, TIFA, TIGD1, TIGD3, TIMM10B, TIPARP, TLCD5, TM2D3, TMC6, TMED6, TMEM101, TMEM107, TMEM160, TMEM167B, TMEM170A, TMEM177, TMEM184A, TMEM185A, TMEM186, TMEM41A, TMEM51, TMEM86A, TNFRSF12A, TNFSF15, TNFSF9, TOB1, TOB2, TOMM40L, TOPORS, TP53RK, TPRA1, TRIM13, TRIM27, TRIM32, TRIM35, TRIM65, TRIM68, TRMT44, TRMT61A, TRPV3, TSC22D2, TSC22D3, TSLIG2, TSTD2, TUBD1, TWNK, TXNL4B, TYW1B, UBALD1, UBN1, UBOX5, UBTD2, ULBP1, UNC119B, UPF2, UPF3B, UQCC4, URGCP, USP27X, VANGL2, VHL, VPS11, VPS37C, VPS8, WDCP, WDR20, WDR53, WDR5B, WDR89, WIPF2, WSB1, XKR8, XKRX, YJU2B, YOD1, YPEL2, YTHDF1, ZBED4, ZBED5, ZBED8L, ZBTB10, ZBTB24, ZBTB26, ZBTB3, ZBTB32, ZBTB34, ZBTB39, ZBTB43, ZBTB47, ZBTB5, ZBTB6, ZBTB7B, ZBTB8A, ZC3H12C, ZCCHC3, ZDHHC8, ZFP14, ZFP30, ZFP36L1, ZFP36L2, ZFP62, ZFP69, ZFTA, ZFYVE27, ZIC2, ZIC5, ZKSCAN2, ZKSCAN4, ZKSCAN8, ZMYM5, ZNF10, ZNF107, ZNF112, ZNF12, ZNF121, ZNF136, ZNF140, ZNF160, ZNF165, ZNF17, ZNF174, ZNF181, ZNF189, ZNF197, ZNF212, ZNF215, ZNF227, ZNF230, ZNF232, ZNF234, ZNF235, ZNF239, ZNF248, ZNF260, ZNF263, ZNF268, ZNF273, ZNF275, ZNF28, ZNF280C, ZNF281, ZNF283, ZNF316, ZNF319, ZNF320, ZNF322, ZNF324B, ZNF329, ZNF343, ZNF346, ZNF354A, ZNF367, ZNF397, ZNF398, ZNF416, ZNF417, ZNF420, ZNF44, ZNF440, ZNF443, ZNF445, ZNF468, ZNF48, ZNF485, ZNF500, ZNF503, ZNF507, ZNF517, ZNF518A, ZNF526, ZNF543, ZNF551, ZNF552, ZNF555, ZNF561, ZNF562, ZNF566, ZNF567, ZNF574, ZNF579, ZNF581, ZNF584, ZNF587, ZNF587B, ZNF589, ZNF592, ZNF597, ZNF607, ZNF619, ZNF620, ZNF624, ZNF644, ZNF655, ZNF668, ZNF670, ZNF672, ZNF680, ZNF684, ZNF689, ZNF691, ZNF696, ZNF697, ZNF699, ZNF70, ZNF700, ZNF710, ZNF717, ZNF724, ZNF740, ZNF747, ZNF749, ZNF764, ZNF765, ZNF766, ZNF77, ZNF776, ZNF783, ZNF784, ZNF786, ZNF791, ZNF799, ZNF800, ZNF805, ZNF814, ZNF84, ZNF845, ZNF875, ZNF92, ZSCAN12, ZSCAN21, ZSCAN22, ZSCAN26, ZSCAN9, ZSWIM3, ZXDA, ZXDB
Column: 41467_2020_18266_MOESM5_ESM.xlsx-Nxf1_2h_aux_to_Nxf1_unt_Sig30-name
Caption: individual nucleoporin and found surprisingly distinct transcriptomic signatures for each constituent of BSK-NUPs (Fig. **2**)  Supplementary Data 2

Paper: PMC7486939 (part 3 of 5)
